Paper: PMC8763592
Gene lists read by software from the paper's tables and supplementary files (Rummagene). Names were converted to human gene symbols, whatever the organism studied; row order is not kept.

Column: cjh-42-11-930.nxml--基因名称
Caption: 7. RNA提取和实时定量PCR：将人BL细胞株接种在6孔板中（每孔2×106个细胞），并用指定浓度的L-Asp处理48 h。收集细胞，根据说明书使用TRIzol™试剂（美国Life Technologies公司产品）提取RNA。使用NanoDrop检测RNA浓度，然后使用M-MLV逆转录酶（美国Life Technologies公司产品）将RNA逆转录为cDNA。根据说明书，使用LightCycler480 SYBR® Green Supermix（美国Roche公司产品）进行定量聚合酶链反应（qPCR）。用于实时荧光qPCR（RT-qPCR）基因的引物序列见**表1**  实时荧光定量PCR引物序列Cyclin EP21P27LC3BATG7ATG5ACTB
Genes (5): ACTB, ATG5, ATG7, IFI27, MAP1LC3B
